Gene lists read by software from the paper's tables and supplementary files (Rummagene). Names were converted to human gene symbols, whatever the organism studied; row order is not kept.

Genes (22): ADAMTS10, ARAP2, ARHGAP5, COL5A2, CPNE7, DACH1, DOCK2, EGFR, EIF3J, ELAVL3, GALNT17, GNAS, MEGF8, NPAS2, NUMA1, OGT, POTEF, RBM10, TMEM150A, TNFRSF10C, ZNF479, ZNF91
Column: cns-08-37.nxml-Table_3-Patient
Caption: all patients except for one. 13 out of 17 (76%) biopsies showed MGMT methylation. **Table 6**  Proteomic landscape of patients with glioblastoma multiforme (n = 13/17)EGFRALKARHER2PDL1ROS1REThENT1Fr-alphaTOPO1TOPO2ATYMPMGMTERCC1TUBB3RRM1FGFR-1234Her3AXLIDO1IGF1RMETMSLNKRASP16

Genes (23): ANP32E, CACNB4, CASR, CEP290, CSMD1, CYP7B1, DLG2, GANC, H3-3A, HOXA3, MYO18B, PTPRK, RAD51AP2, SH2D4B, SPEN, TDRD6, TERF1, TMCC1, TP53, TRIM37, TTN, UIMC1, WSCD2
Column: cns-08-37.nxml-Table_3-Unnamed_2

Genes (25): ACVR1, ARGFX, ARID1A, ASCL1, BCAR3, BCOR, BIRC6, BTD, CSNK1A1, DDX10, DNAH5, DPT, FAM47A, FGF2, INO80D, MAP3K4, NR2E1, PDE4DIP, PIK3R1, RTKN, SALL3, SPATA31D1, TPTE, TRIM22, ZMIZ1
Column: cns-08-37.nxml-Table_3-Unnamed_3

Genes (24): ABCA7, ABCB1, ANKLE1, CDC42BPB, DEPDC5, DOK5, FOXD1, HECW2, HYDIN, JAG2, KCNH2, LPAR1, MGME1, NLRP5, PADI6, RADIL, SIGLEC7, SLC39A12, SPATA13, SRGAP1, SULT1A4, TNRC18, WDR90, ZNF92
Column: cns-08-37.nxml-Table_3-Unnamed_4

Genes (19): EGFR, FOXD1, GCNT2, GRHPR, LHX5, LOXL4, NHSL1, NOTCH1, PER1, PRR23A, RGP1, SLC16A9, SLC30A4, SLC37A4, SPATA2L, VWF, XKR7, ZNF335, ZNF407
Column: cns-08-37.nxml-Table_3-Unnamed_5

Genes (22): ADAMTS7, AMBRA1, BLTP1, CCDC121, CSMD3, CTDNEP1, DIDO1, DYNC2H1, EPHA6, GNAS, GOLGA6B, HAPLN1, KRT33B, MUC19, NBPF12, NPHS2, PHF21A, RET, SOX2, TP53, VAT1L, ZNF91
Column: cns-08-37.nxml-Table_3-Unnamed_6

Genes (21): C3, CDKN2A, CEP83, CPEB2, IL5RA, JMJD4, MKRN1, MS4A8, NETO1, NF1, NT5DC1, OR2T33, PHLDA2, RYR2, SCAF11, THSD7B, TMEM132D, TPI1, USP3, USP9X, ZFHX3
Column: cns-08-37.nxml-Table_3-Unnamed_7

Genes (18): ADAMTS7, ATRX, CACNA1C, CHD9, COG3, COL3A1, DCAF12L2, EGFR, GCNT1, KLK8, LRRC37B, MEN1, MUC7, MYLK4, NAV1, TMPRSS13, WDR45B, ZNF181
Column: cns-08-37.nxml-Table_3-Unnamed_8

Genes (22): AQP5, ATAD3B, ATRX, DNAAF1, GABRG2, GPR12, GSDME, KRTAP5-5, MNX1, NCF1, NKX2-2, PCNT, PDZD2, RRN3, SAA1, SAA2-SAA4, SPOPL, SVOP, THAP12, TP53, TRIM64B, ZNF469
Column: cns-08-37.nxml-Table_3-Unnamed_9

Genes (23): BCOR, CDKN2A, COG1, CRCP, FLNA, FOXD1, GOLGA4, GPC3, KDM5C, KEL, LYPD4, MAP1B, MSI2, OR2A25, PHLDA1, PIGP, PTEN, RPS16, TBX3, TP53, TRIM3, TRIM49B, VGLL3
Column: cns-08-37.nxml-Table_3-Unnamed_10

Genes (25): AMPH, BASP1, BCR, COBLL1, DHCR24, DNAH14, DNAH6, EEF2, GIGYF2, LRP2, NLGN1, PAPSS2, PAXIP1, PCDHB7, PIK3R1, PTPRQ, RUMY4, SACK1A, SIGLEC9, SVIL, TPR, TSPAN8, UGT2A2, VCX3A, ZZEF1
Column: cns-08-37.nxml-Table_3-Unnamed_11

Genes (23): AQP10, CD5L, CHD8, EGFR, F5, GRXCR1, KHDC4, KHSRP, KRT7, MCM2, MUC12, NBPF15, NIPBL, OR6B3, PPM1K, PTEN, RB1, RIMS2, SKIC3, STAG2, TTC3, TYW1B, WDHD1
Column: cns-08-37.nxml-Table_3-Unnamed_12

Genes (24): ANKS4B, AQP1, ARAP3, BLM, CENPB, CRNN, EGFR, EVPL, EXOC4, FAM47B, FBXL18, HMCN2, KDM4E, KRT72, LIN37, LRWD1, NOTCH2, NPIPB5, RPL5, TBXAS1, TRAPPC10, ZAN, ZNF469, ZNF831
Column: cns-08-37.nxml-Table_3-Unnamed_13

Genes (23): ATP2B3, CENPB, CHD3, CHD8, COX6B2, CROCC, DCAF12L2, FLG, GPAT2, MME, NR4A3, OPLAH, RAD21, RAVER2, RBBP6, RRN3, SAGE1, TARS1, TUBA3D, USP17L11, WRN, ZNF708, ZNF91
Column: cns-08-37.nxml-Table_3-Unnamed_14

Genes (24): ATRX, CD163, CFH, CNTNAP4, CTDNEP1, CTSG, ERCC6, GEM, GTF2B, HERC2, IDH1, LAMA3, METTL4, OR52N1, PDE6B, PHF20, PIK3R1, PLEC, SCML4, SP7, TBX22, TLR4, TP53, ZNF257
Column: cns-08-37.nxml-Table_3-Unnamed_15

Genes (18): ANAPC4, CDC27, CHUK, CNTNAP3, DOP1A, DRC2, HCN1, HELQ, HMCN1, HNF4G, KMT2C, LRRK1, PCDH11X, PGM5, SRSF1, SYNE1, ZNF117, ZNF705B
Column: cns-08-37.nxml-Table_3-Unnamed_16

Genes (20): AOAH, CDH1, CFTR, COL7A1, COL9A1, DIP2C, DNM2, ELMOD3, HNF1A, KCNK9, MAGED1, OR2M7, PCDHA4, RAB5A, STAG2, SYNE1, ZFP2, ZNF107, ZNF117, ZSWIM1
Column: cns-08-37.nxml-Table_3-Unnamed_17

Genes (20): ALK, AR, AXL, CD274, CDKN2A, EGFR, ERBB2, ERCC1, IDO1, IGF1R, KRAS, MET, MGMT, MSLN, RET, ROS1, RRM1, SLC29A1, TUBB3, TYMP
Column: cns-08-37.nxml-Table_6-Proteins

Paper: PMC6713026
